Paper: PMC3594520
Source: Rummagene, which extracts columns of genes from supplementary tables. Genes are given as human symbols even where the study used another organism, and not in the table's order.

Column: v1.xml-Table_1-Gene
Genes (51): AZI2, CAMK2A, CC2D1A, CHUK, DDX3X, EGFR, ELMOD2, GAB1, HMGB1, HMGB2, HMGB3, IKBKB, IKBKE, IKBKG, IRF3, LRRFIP1, MSR1, NFKB1, NFKB2, NFKBIA, NR2C2, OTUD5, PELI1, PIAS4, PIK3CA, PTPN11, RELA, RFTN1, RIPK1, SARM1, SIKE1, SRC, TAB2, TANK, TBK1, TBKBP1, TICAM1, TIPE2, TLR3, TNFAIP3, TRADD, TRAF1, TRAF2, TRAF3, TRAF4, TRAF6, TRIL, TRIM21, TRIM56, UNC93B1, ZMYND11

Column: v1.xml-Table_1-Protein
Genes (32): CC2D1A, DDX3X, EGFR, ELMOD2, GAB1, IKBKG, IRF3, MSR1, OTUD5, PELI1, RFTN1, SARM1, SIKE1, TAB2, TANK, TBK1, TBKBP1, TICAM1, TIPE2, TLR3, TNFAIP3, TRADD, TRAF1, TRAF2, TRAF3, TRAF4, TRAF6, TRIL, TRIM21, TRIM56, UNC93B1, ZMYND11
